Paper: PMC10928157
Source: Rummagene, which extracts columns of genes from supplementary tables. Genes are given as human symbols even where the study used another organism, and not in the table's order.

Column: 41467_2024_46371_MOESM4_ESM.xlsx-Thymocyte_RBPs-Lead_Gene_name
Genes (361): SNRPA, MAP4, CIRBP, POLDIP3, CALM3, U2AF2, RNPS1, LYAR, KPNB1, TNPO1, RRBP1, RSRC1, PUF60, GRAP2, TOP1, SRRM2, FYTTD1, SMNDC1, PTPRC, RBM33, CELF1, CDV3, NOP2, HSPB8, U2SURP, CD8B, NIPBL, PARP1, TRIP12, LEO1, CDK9, ZC3H4, TRIM28, RBMX, NOP16, THOC2, SRSF7, AKNA, RBM14, CNOT2, LSP1, SEC63, DNMT1, LMNA, SRSF4, MYH9, NSD2, ATXN2, HM13, EIF3D, PRDX1, DEK, RBM28, MEPCE, ACTB, SUPT5H, LCK, CHD1, RAC2, ELAVL1, FXR2, XRN1, CLIC1, BACH1, CBL, SAFB, NHP2, ACTN4, RBM15, KHSRP, DHX30, SCAF8, MBNL1, RBM22, ILF3, TRAF3IP3, SURF6, PTPRA, LDHA, DDX18, HCLS1, PDCD4, TCF12, CCAR2, CHTOP, CREB1, ACAA1, MCM2, CSDE1, TCF20, PABPN1, UHRF1, PCBP1, FLNA, NMT1, DKC1, UBA1, MSH6, RBP2, PAF1, TDRD3, NONO, CSTF2, PPIA, CHD4, POLR2B, FUS, PURA, PGK1, LIMD2, VAV1, NASP, BAZ1B, TPM3, IKZF1, ACTN1, HMGN5, CNBP, NSRP1, AQR, RAI1, SYF2, KRT8, SPTBN1, RRS1, TOP3B, SNRPD1, HNRNPK, FXR1, BRD4, PLEC, CCNT1, MTA2, SF3A1, RBBP6, RP9, FUBP1, FERMT3, OTUD4, DOCK2, DDX21, KTN1, PURB, HNRNPC, DHX15, SART3, SNW1, ARHGAP45, HNRNPM, KRI1, NUMA1, EIF2A, AKAP8, CNOT1, SATB1, NKAP, MYO1G, NPM1, PDS5A, EIF3G, ABCE1, RGS11, PTBP3, TIAL1, IWS1, RAG1, HMGB1, RBM10, TKT, STMN1, SF3A3, SMC4, SP1, RBM4, PDIA3, SF3B6, LY9, CTR9, SRSF3, EBNA1BP2, DDX54, RBMX2, WIZ, FHL3, RBM3, UBTF, LSM2, EEF2, CDC5L, NEMF, DPP4, PYHIN1, RACK1, SP100, CD5, CELF2, DDX5, SFPQ, SP110, MCM3, PA2G4, SUN2, RPL14, EEF1A1, CHERP, EDC4, DDX46, GNAI2, NSUN2, TLN1, RAMAC, SND1, SON, TRA2B, NXF1, PABPC1, RAN, CTCF, MATR3, TUT4, TOP2B, CSRP1, SAFB2, PTBP1, SIT1, AKAP9, DDX42, HNRNPU, DDX27, ABCF1, THY1, XPO1, CCDC9, UPF1, SUMO2, DBNL, RIF1, KLF13, PUM2, RBM5, YLPM1, PRPF31, UBAP2, HCFC1, CEP57, SRSF9, RCC2, NCBP1, EEF1G, PDS5B, RRP12, SF3B1, SSRP1, TUT7, SF3B3, LASP1, WDR33, DHX9, LARP4, AFF1, DUS3L, RBM25, NOP56, AGO2, EVI2B, TCF25, SNRPD3, WDR46, STAT1, MTDH, TIA1, RBM19, EWSR1, RRP1B, TCF7, POLR2A, LMNB1, DDX17, LARP7, PRPF3, FYB1, TPR, PRDX2, NOP58, ELOA, SRSF6, SMC1A, AHCTF1, WIPF1, RBM39, IL16, SPAG1, NUFIP2, LBR, SRRT, ILF2, TOP2A, HNRNPF, ADNP, RTF1, RALY, MSI2, DDX3X, PCM1, RUNX1, SARNP, XRN2, GSDMA, RBM34, EIF3A, SRSF1, GAR1, NOL6, FMR1, SRSF2, DIDO1, DDX6, IKZF3, PCBP2, PPIG, SLTM, ATRX, SPEN, RBM38, MOV10, ZFR, HELZ2, P4HB, DOCK8, PUM1, PML, PHF5A, LARP1, SRSF5, SETD2, SF3B4, G3BP1, RPRD2, GNL3, MYEF2, NSD1, FN1, MCM5, HNRNPL, CRKL, NOLC1, HMGB2, CBX3, PCNT, RSRC2, HNRNPD, PDCD11, MBNL3, CUX1, CD28, ALYREF, BOP1, U2AF1, ANXA2, EIF3C, MYL6

Column: 41467_2024_46371_MOESM4_ESM.xlsx-Thymocyte_RBPs-Selection
Genes (17): AKNA, RBM25, DDX3X, DDX46, AGO2, RBMX, SRSF5, SRSF7, DDX21, RBMX2, RBM34, NSUN2, NUFIP2, SRSF3, SRSF6, RBM39, SRSF2
